Gene lists read by software from the paper's tables and supplementary files (Rummagene). Names were converted to human gene symbols, whatever the organism studied; row order is not kept.

Genes (5): GAPDH, TLR4, TLR7, TLR8, TLR3
Column: BMRI2017-7830262.nxml--Gene
Caption: quantitative PCR kit according to the manufacturer's instructions. All primers used are listed in **Table 1**  Primer sequences used in the studyTLR3TLR4TLR7TLR8NF-κB p65iNOSGAPDH

Paper: PMC5463171
